Paper: PMC10341671
Gene lists read by software from the paper's tables and supplementary files (Rummagene). Names were converted to human gene symbols, whatever the organism studied; row order is not kept.

Column: ijms-24-10920.pdf-1-Unnamed_0
Genes (6): SPARCL1, PCDH1, DSP, ANXA2, THBS1, AZGP1
